Gene lists read by software from the paper's tables and supplementary files (Rummagene). Names were converted to human gene symbols, whatever the organism studied; row order is not kept.

Genes (2025): PLXNA2, GAL3ST4, CD44, DEFA1, HSP90B1, CHSY3, NUCB2, ADAMTSL2, ZFPL1, SMOC1, GPR180, C3, VASN, CALB1, LNPEP, SYT2, A4GALT, S100A8, NEGR1, SLC22A17, LAMB2, LAIR1, SLC12A5, C1GALT1C1, ARSG, UCHL1, ITM2B, DNM1, SLITRK5, LAMP1, MUSTN1, UBE2L3, FBLN1, LCP1, TRIL, FSCN1, AHSG, EVI2A, ADGRL1, TNFSF13B, OSTM1, HTRA1, SST, DSG1, LRIG2, ENO1, CAMK2B, CKMT1A, CNTNAP4, XPNPEP1, PPP3CA, RAP1B, SCN2B, LRPAP1, CD99, SEMA3G, NTM, COL4A1, PCMT1, PITPNA, CPLX1, PLOD3, MYOC, CFHR4, GDF15, RCN1, ITIH5, GPR158, B3GAT1, POMC, CDH6, PPBP, OSMR, SEMA4D, HSPB1, FIS1, SLITRK3, NID2, TNC, PCSK1N, SLIT1, S100B, FLOT2, ICAM1, IL17D, CACNA2D1, PDGFRA, MDGA1, DSG2, PCDH10, SLC39A10, APCS, EFNA5, ASL, APOM, COL28A1, CTSZ, RDX, PIK3IP1, PLTP, LINGO1, PCBP1, LAMC3, APOL1, PPP1R7, PLIN3, LAMA2, HBD, PCSK5, AAMDC, ARPC4, MAG, LRRN1, C1QB, WSCD1, NUCB1, AHSA1, PCDHA4, FLRT1, CFHR1, CRIM1, NPDC1, VCAN, GLDN, SORT1, POFUT2, TPM1, VWA7, GABARAPL1, MMP19, EXT2, THADA, APLP1, GRM5, CDH5, SDCBP, EFEMP2, TM9SF3, SCN3B, C1orf21, ULBP2, RAB4A, ACTN4, PLXNB2, SDC4, BCAM, KREMEN1, AMY2B, QDPR, CLTC, RNASET2, C8B, MMP2, MT1E, GAS1, AK1, IZUMO4, CIRBP, UQCC4, SEMA3E, CPXM2, CHADL, TIE1, PEBP1, SLITRK6, GPR37L1, CCK, PCDH12, CALU, EEF1G, NRSN2, ADAM23, PTPRN, KDR, CDH23, MARCKS, ENPP6, CNR1, FTL, CD82, SERPING1, CD177, H3-3A, GSTP1, NLGN3, MGAT1, PTMS, IGFBP2, EGFLAM, ENTPD4, MAP2K2, ATP6AP1, NQO2, HYOU1, PAPLN, MAN1A1, PCDH17, KIAA0319, ELN, SLITRK1, SHISA7, LRRC4C, HLA-C, TOM1, ANGPTL7, PTPRD, PCDHA11, COL16A1, CCL14, CSGALNACT1, PCSK2, SOD1, TIMP4, DNASE2, BMPR2, CSTB, SPTAN1, TAGLN2, RNASE6, NEFL, GABBR1, ERBB4, CELSR2, SERPINB9, MANEA, PTPRR, NTS, CPLX2, SERPINB6, AP2B1, COL5A3, GFUS, LGALS3BP, FABP3, HAMP, HLA-DRB1, HEXB, QPCT, FLNC, HLA-DPB1, LCAT, MAP2, PCDHGA2, SPESP1, SULF2, ADPGK, SEMA6D, ATP6V1E1, TAFA4, CA14, OLFML1, SLPI, CPM, CPVL, SKP1, GALM, FNDC9, PRKACB, CALD1, LILRB4, APOA2, GASK1A, PTPRS, BST2, ERAP1, SLC3A2, MASP2, CMBL, QSOX1, CHST12, PROCR, TAC3, CYCS, KCTD12, ITGB1, S100A6, THY1, CLU, MAMDC2, ANG, PDCD1LG2, GNPTAB, HYI, ACTG2, CALB2, AKAP12, PCDHGC3, TREM2, FMOD, MYH9, FOLR2, CD302, GDI1, CRTAC1, TLL2, CPE, ALCAM, CRHBP, TPT1, CNPY3, CNPY4, UNC5A, DGCR2, PKDCC, ADGRA3, FREM1, MGP, GRIA4, TCN2, CRB2, DCC, NTNG1, ADAM28, SORCS3, FAM3B, TMEM132A, NECTIN3, F5, WFIKKN2, NETO1, C1GALT1, LXN, ADH1B, ATP1A3, MMP16, CILP, ICAM2, CNTN6, SERPINB1, CCN5, OAF, SCGB1A1, MYL12B, TPI1, CAPN2, VAMP1, PTPRC, PCM1, BMP6, KRT16, GALC, DIPK1C, ARHGAP36, GSTO1, GALNT7, HSPA2, SYT1, CNTNAP2, CLIC1, MEGF8, TAFA5, CHCHD3, NSF, CST3, SCG2, CHIT1, HEPACAM, MFRP, NIPBL, BTD, ATRN, RGN, RETREG1, BGN, KCTD16, JAG2, B4GALT1, NIF3L1, METRNL, B4GALT3, SERPINE2, SERPIND1, ITIH2, CLUL1, SHISA4, SERPINF2, SEMA6C, NRXN3, HSPA4, CA10, RELN, CD300A, DMKN, MAN1C1, LILRA3, AMBP, TIMP1, ITIH1, GPC5, ASTN2, DLK2, PCDH7, FRAS1, IGLON5, PPIA, ECRG4, HPRT1, ST8SIA5, MANBA, PLXDC2, ESM1, S100A1, STX1A, TBCA, LEAP2, ST6GAL2, LRFN2, CDH9, PAK1, GLOD4, RARRES2, TMEM106B, THOP1, GLIPR2, GRM4, PCDHAC2, PDIA6, KITLG, COLEC12, NPPC, UFD1, TFPI, SEMA7A, C1QTNF4, MARCO, RAB1A, TGFBI, YWHAZ, MGAT2, ITLN1, BPNT1, SGCE, CAMK2G, EMC10, EDA2R, ADAMTS8, GNPDA2, ORM1, GLB1L, SPTB, CLEC7A, TINAGL1, NHERF1, SEMA4A, ST3GAL5, PRKCSH, FAM174A, CILP2, IL1RAPL1, COL14A1, TXNRD1, LAMA5, HEPH, B4GALT6, ABHD14A-ACY1, ITM2C, LRRC4, UBL4A, LAYN, PDCD6IP, PLA2G7, CNTNAP5, SLITRK2, CDH20, SIRPA, LILRB1, TGFB2, CD81, NRG3, SCN4B, CTSS, DDRGK1, CD9, AGRP, COL18A1, RALGPS2, FBN2, DSP, PCDHB9, CTSB, HYAL1, CZIB, SCPEP1, RTN4RL2, TPST2, YWHAG, CLSTN1, PDGFRB, DLG4, EFNB3, KCNQ2, HBA1, PGK1, RNF13, F9, KRT1, ASAH1, LILRA4, SCUBE1, NGFR, ADCY5, FABP5, PLBD2, PSMB5, CACNA2D3, NPTN, VAT1, S100A11, GP1BA, SNAP25, EPHB4, TUBB, COL6A1, COA3, GXYLT1, NPC2, ADAMTS4, TMEM59L, RBP1, APOH, ADAMTSL3, ENOPH1, CHST3, FZD7, DDAH2, TMEM25, ESD, NBR1, CTBS, TPPP3, GALNT1, PRDX1, GFRA1, JAM2, LTBP3, ARL3, KRT5, AP2A1, AGRN, LAMA4, DNASE1, ROBO4, SFRP2, SPINT2, NPM1, PLA1A, NSG1, FAM177A1, F3, COL21A1, ADAM22, GOLM1, CHST1, SARAF, CTSL, GALNT16, DDAH1, NPTXR, CHI3L1, ADGRL2, LTBP2, VGF, LRP11, TTR, FAT1, LCN2, SNCG, AFM, DPP3, NAGA, PLXND1, PBXIP1, HSPA8, SUSD2, ADGRB1, LYPD1, ABCA2, PPT1, CEMIP, ACYP1, SERPINA4, LGMN, C1RL, NDNF, CBR3, PFN1, NELL2, HEBP2, ESAM, GSN, ACVR1B, OPCML, ST8SIA1, ITGB2, ROBO1, FUT1, DDR1, MANSC1, IAH1, C4A, TGFBR3, PLA2G15, RTN4R, MSN, ATP6AP2, NTRK2, EBI3, CD59, AIF1, TMEM59, MATN3, CD33, SLIT2, SPTA1, KIT, TMX3, SLC39A14, GIP, DPYSL2, PET117, PSAT1, SOD3, EHBP1L1, COL12A1, EIF2AK3, PTPRM, H6PD, NT5E, YWHAQ, POSTN, APOC4, RPN2, SH3BGRL, NDST4, SFRP1, DDB1, IGF2R, RIDA, PPIC, PGP, BST1, MAPT, PON1, CXCL12, PODXL, CDH4, HCN2, PCDHGA9, GALNT11, SHBG, KLK6, CALR, CD74, MAT2A, CCDC80, PITHD1, LFNG, SYT11, ST8SIA4, RHOC, NPPA, CBLN3, MAN1B1, YWHAB, PGAM1, TNFRSF6B, LY6H, NICOL1, CALCA, LTF, EDN3, FGA, MYH14, LDHA, DNASE1L1, CDH3, FZD4, XCL2, CCDC126, TLL1, VAMP2, GRB2, PLXNB3, PREP, MXRA7, PF4V1, SCN1B, NAXE, TYRO3, NRXN2, B3GNT8, AVP, FTH1, EMILIN3, FRRS1L, CNDP1, NXPH2, PTN, LRP4, LHPP, FAH, MSLN, IGFBP5, PSAP, S100A4, SERPINA7, ECE1, C4BPA, MGAT3, RPS5, COCH, EPHA1, KLKB1, LDLR, CRKL, KLK10, CYTL1, F10, HAVCR2, MOGS, C1QA, GPC6, NRN1L, TXNDC5, DCD, HRG, PCSK6, APRT, EFNA1, RAD23B, ROR1, CKB, ATP1A2, PRKAR1A, AGT, B3GAT3, BCHE, EPHB2, GALNT13, ARSB, ST6GAL1, IFNAR2, OLFML2B, S100A13, WDR1, KLK7, F2, ATOX1, GGT5, SERPINA1, CSRP1, MEGF10, PDE3A, CLMP, TMEM132C, DSC2, MEGF11, SPINT1, CELSR3, ECM1, SLC5A5, HSP90AB1, APOF, FLNA, GRN, PGLS, GPLD1, PCDH9, CD47, ICAM5, COL11A1, PVR, UNC5B, TPD52, FSTL4, ANPEP, SCUBE2, GALNT6, L1CAM, SQSTM1, FGL2, PCOLCE2, ENG, C1QTNF5, BMP7, TWF2, MMP24, C1S, CD58, GSTM5, ADA, ADIPOQ, ANGPTL2, CACYBP, ADAM9, QPCTL, PACSIN1, CPN2, PCYOX1, PECAM1, PCDHB15, CAP2, GRIA2, LY75, ANKRD33B, LILRA2, CRISPLD1, CBR1, SHH, CCER2, MIA, PARK7, ITGB4, HSPA6, GOT2, HAPLN4, KRT9, COMP, SIAE, ARSA, B3GNT2, ENPP2, SDF4, RAB4B, MGAT5, CD320, MIF, FSTL3, HAPLN2, DHH, ME1, IFNAR1, XYLT1, ORM2, B3GALNT1, PLA2R1, PSMB1, EFNB2, PGRMC1, YWHAH, CETP, MAN2B1, RAB39A, WNT6, MDK, FKRP, NRGN, SYNJ2BP-COX16, GAPDH, CPZ, PAPPA2, MMRN1, CDH15, SNCA, FGB, PVALB, CD46, EPHA7, JPT1, CNTN3, CALML5, ARMH4, CDH22, SH3BGRL2, COLEC11, NFASC, CDH19, ACTB, SERPINA5, APP, PEBP4, PROS1, CPB2, BAMBI, MTSS2, SCG3, LAMP2, TUBA1B, NBL1, PLXNA4, B4GALNT1, MLEC, CA8, LUM, CRYM, SEMA4B, LAMB1, DLD, SEZ6, IL1RAP, CYRIB, SUMO2, VIM, LGI3, TXNDC16, TNFRSF12A, UBQLN2, STX1B, SLC1A2, PTPRJ, PLEKHB2, CPB1, NELL1, LAMTOR5, HIBADH, RTN4, SEMA6A, GRID2, ROBO2, CRABP1, F13B, NME1-NME2, ARHGDIA, IFNGR1, PHPT1, ITPKB, ALDOA, B3GNT9, EML2, FJX1, BCAS1, CHGA, ADIRF, FAM20C, CXADR, CDH7, RIC3, LAMA1, MMRN2, PMCH, ASGR2, GOT1, SH3BGRL3, SHISA6, TUBB8B, MT2A, CHGB, NENF, NUDT5, NPTX2, LGALS1, CNTNAP3, NOTCH2, CLEC11A, TAGLN3, PGD, FGFR1, MAN2A2, EMC1, H2AC20, SPRN, PPP5C, KRT6B, FGG, BSG, FCGR2A, CNTN1, TPM3, LY96, MST1, LOX, OLFM2, GLG1, BTN2A2, SBSPON, JAM3, TIMP2, ITIH3, CSF2RA, CSTA, WARS1, STIM1, GPC1, ADAMDEC1, ADAM17, CHST7, UFM1, FBLN2, SORCS2, H1-3, ADGRB2, QSOX2, PTPRG, PSMA1, KRT78, ATF6, IDS, CD84, IL6ST, GALNS, PODXL2, ATRNL1, RNF150, GRP, RBP3, CADPS, RECK, MAP1LC3B, KIAA0319L, GALNT2, APLP2, A1BG, WNT4, RNF11, P3H1, NRP1, SAA2-SAA4, RMDN3, PCDHB8, LRFN1, PRRG1, FBLN5, C5, APMAP, BMP4, KRT2, PZP, FLRT2, APOA4, SEMA3A, NMB, DCN, TNFRSF1A, ADAM10, CEND1, IGLL5, COL15A1, SLITRK4, CCDC134, TNFRSF19, LAMC1, PTGDS, PSMA5, GAS6, CREG1, PCDH19, PDGFA, AKR1A1, CHST14, VAT1L, NCSTN, PCDHGB1, ABHD14A, TOR1B, HSPA13, CSPG4, GALNT18, CACNA2D2, SLC38A10, CD83, UST, PRNP, LTBP1, PKM, TGOLN2, EPHA6, PLXNA1, LAMTOR1, NXPH4, VWF, NEFM, NCAN, PGM1, YIPF3, COL26A1, ADGRB3, EPCIP, CAND1, APOD, OSCAR, SLC39A12, TRH, RAB10, MAN1A2, CFHR2, PRSS27, FKBP4, GALNT5, DDT, PROC, COL1A2, GPI, FABP4, FAT2, CPXM1, CAP1, TPM4, PRRT1, MBP, GAA, MDGA2, CDH18, PLAUR, ADAMTS1, ABAT, PRRT2, PON3, DAG1, CCS, PCSK9, SRGN, FABP7, GABARAPL2, THSD7A, CARTPT, CHRDL1, TMED4, RPS28, PTPRT, ATP1B1, SSC5D, EXTL1, MYH11, CFL2, CORO1A, LMAN2, FSTL5, COL5A2, CUTA, STAB1, CHAD, LRG1, PRKAR1B, CHRD, HS6ST1, USP14, NOTCH1, SPOCK1, SHISA5, DSCAML1, AMY2A, SNX12, SEC23IP, MAN2A1, PIANP, DDX1, DNER, HCRT, DNAJB11, NPC1, PGLYRP1, ECM2, MANEAL, SEMA3B, GC, BKGD, OGN, OMG, DPT, C1orf56, TNFRSF14, CRP, MGRN1, PI16, DPP7, CPAMD8, CRIPTO3, TAGLN, SERPINA10, NXPH3, DLST, SEMA3C, IGFBP4, NID1, APOC1, IMPA1, SIL1, MESD, GDA, PFDN4, LRTM2, TENM2, IGFBPL1, COL1A1, FAT3, C2, NPEPPS, PSME2, ATP1B2, JAG1, HBG1, CHI3L2, PLXNC1, PCDHA1, CPN1, MAN2B2, TJP1, DIPK2B, PXDN, THBS1, SPOCK3, PCDHGC4, DNAJB2, MET, PCDHGA3, PDIA3, C1R, CDH10, C9, LINGO2, PLEKHB1, FREM2, EDIL3, PKD1, RNH1, VTN, SCARF1, MOG, FGFR2, FURIN, MMP24OS, B4GALNT4, ARHGDIB, LTA4H, C11orf87, P4HB, SERPINI2, SMPD1, LRP8, LGALS3, ANGPTL4, MDH1, CSF1, HPX, AP2A2, SERPINE1, IFI30, GNPTG, THSD4, TMSB4X, INAFM2, RFNG, CD55, VSNL1, ZYX, RCN2, ANK1, HEXA, CP, LSP1, CPA4, NDRG2, HS6ST2, SEMA4C, C7, CX3CL1, HHIP, NEFH, VLDLR, APOE, SIGLEC14, TFRC, AQP1, ADCYAP1, FABP1, SELENOP, SPRING1, TIMP3, CADM1, ST3GAL6, CAMK2A, GBA1, CPPED1, ASPH, INHBC, CSPG5, CR1, TWSG1, EPHA5, TXN, NAXD, VSTM2A, CRELD2, FAM3A, SDK1, CDH13, SELENOM, SDK2, EMILIN1, CDH11, EZR, SUMO3, SORL1, CFL1, H1-5, CXCL16, ACYP2, FCGBP, NRCAM, TNFRSF21, HEG1, GALNT10, VSIG4, CSMD1, PEPD, EIF4B, SUGT1, ADAMTS2, RTBDN, TYMP, FSTL1, SELENOF, NDRG4, FN1, TMED7-TICAM2, POFUT4, LUZP2, CHST10, GANAB, BPNT2, ITGBL1, SPARCL1, VWC2L, ASPRV1, CORO1B, ILF3, CAMK2D, PLD4, ABHD14B, FCN2, IL6R, GASK1B, ERAP2, FHL1, CD99L2, CRELD1, CAB39L, CAB39, RNASE2, EPHB3, CRYZ, MYL6, XXYLT1, PRDX5, DNAJC3, PGLYRP2, TAFA2, CDC50A, CNDP2, CTSC, NXPH1, NRP2, TGFB3, PENK, CD248, NUTF2, CCN2, GGCT, TRHDE, ISLR2, DSCAM, UGGT1, SAA1, PON2, PYCARD, IGFALS, DRAXIN, MFAP5, GFAP, ANXA1, NSFL1C, SLIT3, CLIC6, LIPG, BOC, AEBP1, LRRC4B, GOLM2, ENTPD6, STMN4, FCGR3B, RNASE1, ART3, FXYD1, SERPINA3, MDH2, GSTM2, FCN3, BLMH, FAM171A1, ST6GALNAC2, ITGA1, PLXNA3, PLS3, CD209, SOD2, AHCY, LRIG1, HSPE1, SDC2, CTSO, IGLL1, NECTIN1, SPON2, SLC9D1, LSAMP, SPP2, B4GAT1, LAMP5, SRPX, IDUA, ADD1, C6, CA11, ST8SIA3, MMP15, CGREF1, NPNT, ITFG1, PRCP, REG1A, CPD, IGF1, VMO1, MATN2, SPP1, MT3, ZP2, TRAP1, PALM, DCHS1, ADAMTS13, GALNT17, CAPZA2, PRELP, CAPG, FAIM2, UNC5D, COL3A1, PCP4, TLN2, GDI2, BACE1, LASP1, LDHB, NCMAP, SEMA3F, ITGAV, STMN2, PCDHGC5, F13A1, CAT, C1QL1, CNTN5, VSTM2B, BSCL2, TF, ADGRG6, COL6A2, ABI3BP, TMEM132E, DSC3, BRINP1, CAST, RAB14, FKBP2, PSMA4, LSR, PTPRZ1, UNC5C, NUDC, NRN1, APOA1, APOB, PAM, AKR1B1, RGMA, BCAN, PCDHGB6, MERTK, AQP4, PLXDC1, RTN4RL1, SORCS1, PTMA, NTNG2, EGFL7, MYG1, TXNDC12, TLN1, ZNF605, CACHD1, MAT2B, ASRGL1, DPP10, CHST6, UBA1, GINM1, CFH, SCRN1, CD14, DLG1, FETUB, CTSF, MMP14, GOLIM4, DYNLL2, BAX, TXN2, SPARC, HSPA5, TAC1, VNN1, DCBLD2, SEMA4F, GMFB, EPDR1, ADAMTSL4, CDC42, YKT6, GLCE, ST6GALNAC5, PRRT3, IL27RA, ATP1A1, CRH, LAMTOR2, PDIA4, SCRG1, ADH5, ACO1, KRT14, INHBA, NPTX1, PDGFRL, SEMA6B, ACAN, CDC37, HLA-A, SYT7, CFHR3, CD109, MBL2, TOM1L2, ACTR3, CLSTN2, YWHAE, COL5A1, IGFBP1, PNP, CALM3, ATP2B2, PAMR1, ELFN2, F11, AKR1C3, LMAN1, TMPRSS5, CCN3, NDRG1, ITGA7, RXYLT1, ZNF511-PRAP1, GLO1, RNF167, RAB2B, CHST15, HLA-B, ANXA6, FDPS, TPM2, PRSS23, METRN, KIAA1549L, ACP2, ADA2, HSPA1B, F12, MRC2, EMC7, CA12, CNTN4, IGSF1, RTN1, RAB7A, RBP4, MMP28, C4BPB, DNAJC10, FLT3LG, STX12, RPLP2, FBN1, MPI, PRDX3, DCLK1, PPP3R1, FAP, AHNAK, CLN5, EXTL3, COTL1, CFHR5, PTHLH, CDC42EP4, BLVRB, CTHRC1, PEA15, CNTFR, KLK11, PSMA3, DISP3, AARS1, UBE2D3, HAPLN1, TENM4, VCL, CFP, CANX, B4GALT2, ALDOC, IGSF21, SNED1, LRRC17, FZD1, ITGAM, PRSS1, TENM1, CBLN2, PDGFD, SBSN, BASP1, TRIM3, EPHA10, GLYATL1, GGH, H2BC21, MMP17, AXL, MELTF, DKK3, LOXL3, VWC2, CBLN4, PLG, AGA, DSTN, NOMO2, SPON1, MFNG, JCHAIN, ANTXR1, GPX3, MFAP4, PRDX2, AKAP5, EEF2, IGFBP6, GALNT15, FAM3C, VCAM1, SEMA3D, MRC1, FAM20B, APOC3, PTPRK, CD163, GKN1, SPOCK2, COPB2, CLSTN3, GNRH1, OTUB1, HS6ST3, ITIH4, C12orf76, CST6, NCR3LG1, CRABP2, MGAT4A, IGFBP7, VEGFC, SMPDL3A, CANT1, F7, PIGR, CASP14, CST1, FBLN7, SLC4A1, SEL1L, MAP1B, SUSD5, GFRA3, PFN2, PRG4, VWA1, SF3A1, FOLR1, MARCKSL1, LY86, CLEC3B, VEGFD, GAP43, IL18BP, SPINK5, SLC12A2, PCOLCE, TNR, NTRK3, ICOSLG, NCAM1, ADAM12, LEFTY2, POMGNT1, NEDD8-MDP1, FRZB, TNFRSF11B, CA4, SCG5, CRYAA, EIF4G3, TNXB, VIP, PILRA, EPHA4, PAFAH1B1, SPINK1, HACD3, ADAM11, WFDC2, IST1, PROZ, LRP1B, PLXNB1, SELL, NLGN2, CHID1, GPR37, SUMF2, STMN1, EFCAB14, JAML, FUCA1, MCFD2, DBI, PTPRF, OS9, ADAMTSL5, CLIC4, NRXN1, IDH1, BPGM, PCDH1, MINPP1, TNFRSF8, CAPS, NME3, OLFM1, ST6GALNAC1, ISLR, CA2, LIPA, CLEC14A, NAGLU, GDF11, RGMB, SERPINA6, EDNRB, OLFML2A, MCAM, HSP90AA1, HMCN1, CALY, DPP6, NECTIN2, NPY, TXNL1, C1QC, SEZ6L, RNASE4, HSPG2, PPIB, FCGR3A, KNG1, EIF5A, FUT8, C1QL3, FKBP1A, ARPC1B, GBE1, IGFBP3, GLB1, COL6A3, IGF2, CTSA, CHL1, C8G, TRIM2, ALB, NT5DC1, ATF6B, FIBIN, NLGN4X, TMEM132D, ADGRF5, MIA3, TALDO1, MASP1, CD5L, CNN3, BOLA2, C8A, ARL8B, PODN, RAP2A, UBE2N, HBB, HPR, STMN3, GUCA2A, OPALIN, ASTN1, KIRREL3, ENDOD1, NCAM2, GNG2, LBP, WIF1, CST4, SRPX2, ASPN, GPNMB, TPD52L2, WBP2, TPBG, HLA-DRA, LINGO3, COL4A2, PRDX6, CADM4, NEU1, CFI, PSMB4, OLFML3, ALAD, SLC25A6, BIN1, PDYN, APOC2, TPP1, STX7, GLRX, CRISP3, PRL, ACHE, SIGLEC9, SELENBP1, ENPP5, GLA, A2M, LRP1, CSF1R, TMEM132B, SERPINF1, CEL, HGFAC, H4C1, HDHD2, ACP6, RELT, PCDH20, GNS, ACO2, STC1, IGSF8, SNCB, AP1B1, DPEP2, PTK7, EPB41L2, EMILIN2, GFRA2, PDGFB, ANXA2, ADM, SMPDL3B, CADM2, HSPB6, FAM234B, SYT3, BDNF, HP, VAPA, RPS27A, RAN, OMD, AJAP1, MFAP2, THBS4, PLEC, LYNX1, CNTN2, VAPB, PTPRU, MYDGF, HK1, CBLN1, SEZ6L2, RAD23A, OXR1, SVEP1, HABP2, ITM2A, ADGRL3, ADAMTSL1, PCDH8, NLGN1, ACE, GGT7, SFRP4, UBE2V2, NOTCH3, ENSA, GSS, SERPINI1, EFEMP1, KRT74, MYRF, CFD, CORO1C, XYLT2, LOXL1, TNFSF13, DBH, CDH8, KCNE5, ERBB3, FNDC1, PPP1R14A, STC2, LTBP4, EPHB6, ANGPTL1, PLD3, CA1, GSR, C4B, SLC6A1, CSMD2, RPN1, CHST8, CADM3, VCP, HAGH, CERS2, UBL3, TMEM130, ENO2, MILR1, MXRA8, ADAM15, AZGP1, LRP2, SYN1, KRT10, C16orf89, PDXP, PSME1, EFNB1, CDH2, PGAM2, MTUS2, CTSH, PPM1L, FUCA2, EXTL2, BMP1, FGFR3, THBS2, TMEFF2, EXT1, SERINC1, MEGF9, CD276, ENPP4, CD200, TOLLIP, CRYAB, ADAMTS3, NDST1, LPL, MSTN, LYPD6B, FAM20A, GAL3ST3, GPC4, CDH12, ALDH1A1, HLA-DPA1, PTPRN2, PNOC, CPQ, TENM3, AOC3, HSPD1, NEO1, VIT, LAP3, TKT, CCDC3, TAFA1, CDH1, LYVE1, ANXA5, CTSD, OXT, LOC102724197, ADGRG1, SCN2A, PCSK1, BID, ERP44, GM2A, MFGE8, SUMF1, SFTPD, LRRTM2, PLOD1, MOXD1, EGFL8, EGFR, CD93, LGI1, TXNDC17
Column: 12014_2024_9507_MOESM2_ESM.xlsx-Batch9-Gene_Symbol

Paper: PMC11437921 (part 9 of 14)
